Paper: PMC5010902 (part 2 of 3)
Gene lists read by software from the paper's tables and supplementary files (Rummagene). Names were converted to human gene symbols, whatever the organism studied; row order is not kept.

Column: supp_evw168_SupplementalTable2.xlsx-Md--Ensembl_Gene_ID
Caption: Supplementary Data
Genes (206): ABHD6 ADAT1 ALDH5A1 ANKRD1 ANKRD42 AP1G2 AP2B1 ARAP2 ARAP3 ARMH4 ARPC5 ASPM AURKA B4GALT6 BDKRB1 BLM BRIP1 C20orf96 CARF CCDC18 CCN3 CCNE1 CCNF CCNK CD274 CDC25A CDCA8 CDKN3 CENPE CENPN CENPT CEP112 CEP135 CEP72 CETN2 CIP2A CIT CKB CLCF1 CLSTN2 COBLL1 CREB3L4 CRYAB CYB561 CYB5D1 DCK DDIAS DFFB DNA2 DNAJA2 DOCK4 DOK6 DTL DTNA DUSP19 E2F8 ECHDC3 EFHC1 EHD3 ENDOV ENO3 ERI2 EXO1 FANCC FANCI FANCL FAXC FIGN FOXM1 GGH GPD1L GTSE1 HDAC11 HEY1 HFE HSPB6 IQGAP3 IREB2 ISG15 KCNG1 KIAA0513 KIAA0753 KIF11 KIF15 KIF18B KIF23 KIF3C KIFC2 KLHL25 KNTC1 KYAT3 LPIN3 LRP11 LRP3 LSM1 MAP3K10 MBOAT2 MCAM MCM8 MMP16 MMS22L MOK MORF4L2 MPPE1 MTBP MTCL1 MTNAP1 MXD3 MYBL1 MYBL2 NAPEPLD NCEH1 NDC80 NEDD4 NEIL3 NEK2 NHSL1 NIPAL2 NIPSNAP1 NOL3 NPAS2 NPTXR NSMF NTNG1 OGFRL1 OSBPL3 PARPBP PASK PATJ PCLAF PGAP1 PHF19 PKP4 PLPP7 POLE POLR3G PRDM8 PRKACB PRR11 PRUNE2 PSRC1 PSTPIP2 PTPRD PYGL RAD51B RAD51C RAD54B RASL11A RASSF1 RELL2 RELT RFESD RHOBTB3 RNF144A SACK1D SAPCD2 SATB2 SCAI SCAMP5 SEC11C SEMA4F SF3B6 SFI1 SFXN3 SH3YL1 SKA1 SKA3 SLC38A1 SLC38A6 SLC67A2 SLC9A9 SLF1 SNAP47 SOCS6 SPATA6 SPIRE2 ST6GALNAC2 SUCLA2 SUGP2 SYT11 TBC1D2 TCFL5 TEDC1 TENT5C TFAP2A TICRR TM4SF1 TMED2 TMEM117 TMEM143 TMEM144 TMEM220 TMEM8B TRIM46 TSC22D3 TTK TTPAL TXNDC17 UNC13B USP35 VASH2 WDR76 WIPI2 WNT5B WWC1 ZRANB3

Column: supp_evw168_SupplementalTable2.xlsx-Md--Associated_Gene_Name
Caption: Supplementary Data
Genes (204): ABHD6 ADAT1 ALDH5A1 ANKRD1 ANKRD42 AP1G2 AP2B1 ARAP2 ARAP3 ARMH4 ARPC5 ASPM AURKA B4GALT6 BDKRB1 BLM BRIP1 C20orf96 CARF CCDC18 CCNE1 CCNF CCNK CD274 CDC25A CDCA8 CDKN3 CENPE CENPN CENPT CEP112 CEP135 CEP72 CETN2 CIP2A CIT CKB CLCF1 CLSTN2 COBLL1 CREB3L4 CRYAB CYB561 CYB5D1 DCK DDIAS DFFB DNA2 DNAJA2 DOCK4 DOK6 DTL DTNA DUSP19 E2F8 ECHDC3 EFHC1 EHD3 ENDOV ENO3 ERI2 EXO1 FANCC FANCI FANCL FAXC FIGN FOXM1 GGH GPD1L GTSE1 HDAC11 HEY1 HFE HSPB6 IQGAP3 IREB2 ISG15 KCNG1 KIAA0513 KIAA0753 KIF11 KIF15 KIF18B KIF23 KIF3C KIFC2 KLHL25 KNTC1 KYAT3 LPIN3 LRP11 LRP3 LSM1 MAP3K10 MBOAT2 MCAM MCM8 MMP16 MMS22L MOK MORF4L2 MPPE1 MTBP MTCL1 MTNAP1 MXD3 MYBL1 MYBL2 NAPEPLD NCEH1 NDC80 NEDD4 NEIL3 NEK2 NHSL1 NIPAL2 NIPSNAP1 NOL3 NPAS2 NPTXR NSMF NTNG1 OGFRL1 OSBPL3 PARPBP PASK PATJ PCLAF PGAP1 PHF19 PKP4 PLPP7 POLE POLR3G PRDM8 PRKACB PRR11 PRUNE2 PSRC1 PSTPIP2 PTPRD PYGL RAD51B RAD51C RAD54B RASL11A RASSF1 RELL2 RELT RFESD RHOBTB3 RNF144A SACK1D SAPCD2 SATB2 SCAI SCAMP5 SEC11C SEMA4F SFI1 SFXN3 SH3YL1 SKA1 SKA3 SLC38A1 SLC38A6 SLC67A2 SLC9A9 SLF1 SNAP47 SOCS6 SPATA6 SPIRE2 ST6GALNAC2 SUCLA2 SUGP2 SYT11 TBC1D2 TCFL5 TEDC1 TENT5C TFAP2A TICRR TM4SF1 TMED2 TMEM117 TMEM143 TMEM144 TMEM220 TMEM8B TRIM46 TSC22D3 TTK TTPAL TXNDC17 UNC13B USP35 VASH2 WDR76 WIPI2 WNT5B WWC1 ZRANB3

Column: supp_evw168_SupplementalTable2.xlsx-Hs-Ensembl_Gene_ID
Caption: Supplementary Data
Genes (350): ABHD15 ABLIM3 ACACB ACKR4 ACOX2 ACP3 ACTC1 ACTRT3 ADAMTS16 ADCY4 ADGRD1 ADGRL4 ADORA1 ADTRP AFAP1L1 AKAP19 ALDH1B1 ALPK2 ALS2CL AMPH AMZ1 ANKDD1A ANO4 AOX1 AP1M2 APBA2 APOLD1 AQP3 ARHGAP25 ARHGAP4 ARSG ASPHD1 ATF7IP2 BBOF1 BEST3 BMERB1 C1orf56 C3 C5 C6orf132 C8orf34 CABYR CALB2 CAMK1G CAPN6 CAPS2 CARD11 CCDC122 CCDC24 CCDC68 CCDC81 CCDC85A CCIN CD4 CD74 CDHR3 CELSR2 CFAP263 CFAP44 CFAP95 CFI CHRNA5 CHRNA9 CLCN4 CLDN1 CLDN11 CLHC1 CLIP4 CLSTN3 CMKLR2 CMPK2 CNIH3 CNNM1 CNTN1 CNTN3 CNTNAP1 COL13A1 COL25A1 CORO6 CPA4 CPS1 CRACR2A CSDC2 CSF1R CSF2RB CYB5R2 DCSTAMP DEPP1 DEPTOR DGKI DISP2 DLL4 DMC1 DMGDH DNALI1 DNMT3B DOCK10 DOK3 DPF3 DPY19L2 DRC9 DSP DYRK4 DYSF E2F2 ELAPOR1 ENAM ESAM F10 F2RL2 FAM124A FAM167A FAM167B FAM169A FAR2 FBLN7 FBXO41 FCMR FCRLA FCRLB FGF1 FGF5 FGF9 FMNL1 FRAS1 FRMD3 GABRA5 GAD1 GALNT13 GALNT15 GALNT18 GALNT3 GALNT5 GDAP1 GPC2 GPER1 GPR137C GPR183 GPR37 GREB1L GRIA1 GRIA4 GRIK2 HAPLN1 HCLS1 HDAC9 HECW1 HLX HSD17B2 HTR2B HTR7 HUNK ICA1L IGF2BP1 IL13RA2 IL7 IL7R INSYN2B IQCK ITGBL1 ITIH3 ITPKA JHY KCNAB3 KCNC4 KCNH1 KCNJ8 KCNK2 KCNS3 KIAA1549L KIF17 KIRREL3 KLHL3 L1CAM LAG3 LAMA1 LDB2 LEPR LIMCH1 LPAR3 LPXN LRATD1 LRRC17 LRRC2 LYPD6B MALL MAMSTR MAP2 MAP3K13 MAP6D1 MARCHF4 MASP1 MBNL3 MEF2C MELTF MEST MGARP MGLL MLPH MOV10L1 MPP3 MSC MUC1 MYPN NAALADL1 NCAM2 NCKAP5 NECAB3 NEFM NEK11 NFASC NKX3-1 NLGN1 NLRC5 NMB NRGN NRSN2 NRXN3 NTM NXNL2 OAS2 OASL ODAD2 OPCML OXTR PABPC1L PADI2 PAPPA2 PAX8 PBLD PCDH9 PDE11A PDE8B PDE9A PDGFB PLAG1 PLCB4 PLCG2 PLCXD3 PLD6 PLEKHA7 PLPP4 PLS1 PLTP PLXDC1 PODXL POLQ POPDC1 POPDC3 PRLR PROB1 PRTFDC1 QRICH2 RAB27B RAB3B RAC2 RAPGEFL1 RASGRF2 RASGRP3 RASSF2 RELN RGS5 RHPN2 RIBC2 RNF182 RNF207 ROBO3 RPL17 RSAD2 SACK1G SAMD12 SAMD3 SAXO2 SCG2 SCN9A SCUBE2 SCUBE3 SEL1L3 SERPINB7 SEZ6L2 SH3GL2 SH3TC2 SHC3 SHC4 SLC12A8 SLC15A3 SLC16A14 SLC16A4 SLC1A2 SLC22A4 SLC24A1 SLC35F3 SLC38A4 SLC46A3 SLIT3 SMPD3 SNCAIP SNCG SPATA18 SPMIP4 SSTR1 ST3GAL6 ST6GAL2 ST6GALNAC5 STAG3 STK32B STK33 STPG1 STRIP2 STX1B STYK1 SUSD5 SYBU SYCP2 SYPL2 SYT1 SYT14 SYTL3 SYTL5 TAFA2 TDRD9 TEK THRB TMEM116 TMEM171 TMEM182 TMEM52B TMEM79 TMEM92 TNFRSF25 TNFSF15 TRHDE TRIM14 TRIM29 TRIM66 TRIM69 TRMT9B TRPA1 TSPOAP1 TTLL11 VAT1L VEPH1 WDR27 WNT3 XRRA1 ZFHX4 ZFPM2 ZKSCAN2 ZNF804A ZPLD1

Column: supp_evw168_SupplementalTable2.xlsx-Hs-Associated_Gene_Name
Caption: Supplementary Data
Genes (350): ABHD15 ABLIM3 ACACB ACOX2 ACP3 ACTC1 ACTRT3 ADAMTS16 ADCY4 ADGRD1 ADGRL4 ADORA1 ADTRP AFAP1L1 AKAP19 ALDH1B1 ALPK2 ALS2CL AMPH AMZ1 ANKDD1A ANO4 AOX1 AP1M2 APBA2 APOLD1 AQP3 ARHGAP25 ARHGAP4 ARSG ASPHD1 ATF7IP2 BBOF1 BEST3 BMERB1 C1orf56 C3 C5 C6orf132 C8orf34 CABYR CALB2 CAMK1G CAPN6 CAPS2 CARD11 CCDC122 CCDC24 CCDC68 CCDC81 CCDC85A CCIN CCL5 CD4 CD74 CDHR3 CELSR2 CFAP263 CFAP44 CFAP95 CFI CHRNA5 CHRNA9 CLCN4 CLDN1 CLDN11 CLHC1 CLIP4 CLSTN3 CMKLR2 CMPK2 CNIH3 CNNM1 CNTN1 CNTN3 CNTNAP1 COL13A1 COL25A1 CORO6 CPA4 CPS1 CRACR2A CSDC2 CSF1R CSF2RB CYB5R2 DCSTAMP DEPP1 DEPTOR DGKI DISP2 DLL4 DMC1 DMGDH DNALI1 DNMT3B DOCK10 DOK3 DPF3 DPY19L2 DRC9 DSP DYRK4 DYSF E2F2 ELAPOR1 ENAM ESAM F10 F2RL2 FAM124A FAM167A FAM167B FAM169A FAR2 FBLN7 FBXO41 FCMR FCRLA FCRLB FGF1 FGF5 FGF9 FMNL1 FRAS1 FRMD3 GABRA5 GAD1 GALNT13 GALNT15 GALNT18 GALNT3 GALNT5 GDAP1 GPC2 GPER1 GPR137C GPR183 GPR37 GREB1L GRIA1 GRIA4 GRIK2 HAPLN1 HCLS1 HDAC9 HECW1 HLX HSD17B2 HTR2B HTR7 HUNK ICA1L IGF2BP1 IL13RA2 IL7 IL7R INSYN2B IQCK ITGBL1 ITIH3 ITPKA JHY KCNAB3 KCNC4 KCNH1 KCNJ8 KCNK2 KCNS3 KIAA1549L KIF17 KIRREL3 KLHL3 L1CAM LAG3 LAMA1 LDB2 LEPR LIMCH1 LPAR3 LPXN LRATD1 LRRC17 LRRC2 LYPD6B MALL MAMSTR MAP2 MAP3K13 MAP6D1 MARCHF4 MASP1 MBNL3 MEF2C MELTF MEST MGARP MGLL MLPH MOV10L1 MPP3 MSC MUC1 MYPN NAALADL1 NCAM2 NCKAP5 NECAB3 NEFM NEK11 NFASC NKX3-1 NLGN1 NLRC5 NMB NRGN NRSN2 NRXN3 NTM NXNL2 OAS2 OASL ODAD2 OPCML OXTR PABPC1L PADI2 PAPPA2 PAX8 PBLD PCDH9 PDE11A PDE8B PDE9A PDGFB PLAG1 PLCB4 PLCG2 PLCXD3 PLD6 PLEKHA7 PLPP4 PLS1 PLTP PLXDC1 PODXL POLQ POPDC1 POPDC3 PRLR PROB1 PRTFDC1 QRICH2 RAB27B RAB3B RAC2 RAPGEFL1 RASGRF2 RASGRP3 RASSF2 RELN RGS5 RHPN2 RIBC2 RNF182 RNF207 ROBO3 RPL17 RSAD2 SACK1G SAMD12 SAMD3 SAXO2 SCG2 SCN9A SCUBE2 SCUBE3 SEL1L3 SERPINB7 SEZ6L2 SH3GL2 SH3TC2 SHC3 SHC4 SLC12A8 SLC15A3 SLC16A14 SLC16A4 SLC1A2 SLC22A4 SLC24A1 SLC35F3 SLC38A4 SLC46A3 SLIT3 SMPD3 SNCAIP SNCG SPATA18 SPMIP4 SSTR1 ST3GAL6 ST6GAL2 ST6GALNAC5 STAG3 STK32B STK33 STPG1 STRIP2 STX1B STYK1 SUSD5 SYBU SYCP2 SYPL2 SYT1 SYT14 SYTL3 SYTL5 TAFA2 TDRD9 TEK THRB TMEM116 TMEM171 TMEM182 TMEM52B TMEM79 TMEM92 TNFRSF25 TNFSF15 TRHDE TRIM14 TRIM29 TRIM66 TRIM69 TRMT9B TRPA1 TSPOAP1 TTLL11 VAT1L VEPH1 WDR27 WNT3 XRRA1 ZFHX4 ZFPM2 ZKSCAN2 ZNF804A ZPLD1

Column: supp_evw168_SupplementalTable2.xlsx-Hs--Ensembl_Gene_ID
Caption: Supplementary Data
Genes (472): ABCA3 ABHD16A ABTB2 ACAD11 ACADL ACBD4 ACKR3 ACP6 ACSL5 ADAMTS14 ADCK5 ADORA2B AFAP1L2 AGER AGTPBP1 AK4 AK8 AKAP5 ALG9 ALX3 ANK3 ANKRD23 ANKRD29 APCDD1 APLF AQP11 ARHGAP28 ARHGAP44 ARHGEF5 ARHGEF6 ASPHD2 ATP23 AXIN2 B3GNT8 BAZ1B BBS12 BCL7B BCL9 BEND3 BMP6 BMP7 BUD23 C19orf44 C1QTNF5 C22orf23 C5orf63 C6orf136 C6orf47 C7orf25 CABLES1 CABP1 CACFD1 CACNA1G CACNB2 CADM3 CASTOR1 CATSPERD CBX2 CCDC120 CCDC125 CCDC17 CCDC181 CCDC191 CCN4 CD14 CD38 CD40 CD68 CDC42BPG CDK7 CDKL2 CDKL4 CDON CELF2 CENATAC CEP41 CEP95 CFAP69 CGREF1 CHST1 CIART CISH CLIC2 CLK2 CLYBL CMTM8 CNOT3 CNTFR COL14A1 COLEC12 COPG2 CPEB3 CPT1B CRABP1 CRPPA CSGALNACT1 CSNK2B CSPG5 CTH CXCL10 CYP2R1 CYP39A1 CYP7B1 DAB1 DACT1 DBNDD1 DBNDD2 DCAF1 DCLK1 DDAH2 DERL3 DGAT1 DHRS9 DHX16 DIXDC1 DNAJC28 DNAJC30 DNM3 DOK5 DSC2 DSEL DXO DYRK3 EDNRA EFEMP1 EFNA1 EGFLAM EGLN3 EHMT2 EMB ENPP4 ENTREP3 EPB41L3 EPB41L4A EREG ERFE EXOSC4 F11R FABP3 FAM117B FAM131B FAM149A FAM20A FAM78B FBXL22 FGF18 FGFR2 FHDC1 FOSB FRMD4B FSBP FUT4 FXYD1 GABBR1 GADD45G GALNT12 GALNT16 GAREM1 GATA6 GATAD2B GCH1 GDPD1 GHR GIN1 GJB3 GPANK1 GPC5 GPR63 GPRC5C GRIK5 GRINA GUCY1B1 GXYLT2 HELB HIC2 HLF HOGA1 HOMER2 HOXB7 HOXC6 HPDL HSF2BP HSPA12B HYAL2 IDNK IFT20 IGF1 IGSF3 IGSF9 IL17RD IL1A IL34 INHBB INKA1 INSR INTS3 IRAK3 IRF5 ITGA9 ITGB1BP2 ITGB8 JPH1 KCNH2 KCNJ2 KCNK12 KCNQ5 KCNT2 KDM7A KIAA1217 KLF9 KLHL11 KLHL26 KREMEN1 LAPTM5 LCA5 LDHD LDLRAD4 LENG1 LIF LIMK1 LIPT2 LLGL2 LOXL3 LPL LRATD2 LRFN1 LRRC73 LRRC75A LRRC8B LSM2 LURAP1 LYSMD3 LZTS1 MACIR MAFB MAN1C1 MANSC1 MAOB MAP10 MAP3K21 MARCHF8 MATCAP2 MBP MCTP2 MDFI MGAT4A MINDY4 MMP9 MOB3B MPZL2 MPZL3 MRPS18B MSR1 MSX2 MTMR11 MTSS1 NBEA NDNF NDRG2 NDUFA6 NECAB2 NELFE NEU1 NEURL2 NFIB NFKBIL1 NGF NHLRC1 NHS NHSL2 NIPAL4 NOVA1 NPHP1 NR4A2 NR4A3 NSUN5 NUDT13 NXPH3 OGFOD2 OTUB2 OVCA2 P2RY2 PAIP2B PALM3 PAQR6 PARM1 PBX2 PCBP3 PCDH17 PCOLCE2 PCSK6 PCYT1B PDE10A PDE1A PDE3A PDE3B PDE7B PDGFRL PEX11B PEX11G PFDN6 PGGHG PHF1 PHLDB3 PIAS3 PIEZO2 PKDCC PKNOX2 PKP2 PLA2G4A PLA2G7 PLA2R1 PLCL2 PLEC PLEKHG1 PLSCR3 PNPLA7 POLR1H POLR3GL POMC PPARGC1B PPP1R14A PPP1R36 PPP2R2C PRDM6 PRELP PRKCH PRKRIP1 PRPF3 PRR36 PSMB8 PTER PTGES PTGIS PTGS2 PTH1R PTP4A3 PTPN3 PUF60 PURG RAB3D RAI2 RAMP2 RAPGEF4 RASD2 RASL11B RBKS RBPMS2 RCAN2 REM1 RETREG1 RFC2 RGL2 RGS17 RHBDL2 RIBC1 RNASE4 RND2 RNF128 RNF144B RNFT2 ROM1 ROR1 RPP14 RRAGD RSPO3 RXRB S100A1 SAMD15 SARDH SCN2A SEC16B SEMA3E SERPINI1 SESN3 SETBP1 SFMBT2 SFRP1 SH2B2 SHF SHROOM4 SIPA1L2 SKIC2 SLC16A13 SLC1A3 SLC24A3 SLC25A35 SLC2A9 SLC37A4 SLC46A1 SLC49A3 SLC68A1 SLC6A17 SLC7A2 SMOC1 SMOC2 SNRPN SNX10 SOBP SPATA24 SPINT2 SPRY1 SRSF12 STARD8 STBD1 STON2 STX1A STXBP6 STYXL1 SULF2 SULT4A1 SWSAP1 SWT1 SYNGAP1 SYNM SYTL4 TAF4B TAP1 TBL2 TBX18 TCF20 TCF21 TCN2 TESK2 TEX9 TFPT TGFB3 THNSL1 TLR3 TM6SF1 TMCC3 TMEM17 TMEM170B TMEM178A TMEM198 TMEM26 TMEM37 TMEM38A TMTC2 TNXB TPPP TRAF1 TRIM26 TSHZ2 TSTD1 TTYH2 TUBE1 TUSC2 UNC5C UPK1B USP2 VAMP8 VARS2 VMA12 VPS11 WDR31 WNK2 WNT4 WNT9A YPEL1 ZBTB10 ZBTB22 ZBTB37 ZBTB49 ZBTB8A ZBTB9 ZC3H6 ZDHHC15 ZNF341 ZNF410 ZNF597 ZSWIM3

Column: supp_evw168_SupplementalTable2.xlsx-Hs--Associated_Gene_Name
Caption: Supplementary Data
Genes (478): ABCA3 ABHD16A ABTB2 ACAD11 ACADL ACBD4 ACKR3 ACP6 ACSL5 ADAMTS14 ADCK5 ADORA2B AFAP1L2 AGER AGTPBP1 AK4 AK8 AKAP5 ALG9 ALX3 ANK3 ANKRD23 ANKRD29 APCDD1 APLF AQP11 ARHGAP28 ARHGAP44 ARHGEF5 ARHGEF6 ASPHD2 ATP23 AXIN2 B3GNT8 BAZ1B BBS12 BCL7B BCL9 BEND3 BMP6 BMP7 BUD23 C19orf44 C1QTNF5 C22orf23 C5orf63 C6orf136 C6orf47 C7orf25 CABLES1 CABP1 CACFD1 CACNA1G CACNB2 CADM3 CASTOR1 CATSPERD CBX2 CCDC120 CCDC125 CCDC17 CCDC181 CCDC191 CCN4 CD14 CD38 CD40 CD68 CDC42BPG CDK7 CDKL2 CDKL4 CDON CELF2 CENATAC CEP41 CEP95 CFAP69 CGREF1 CHN2 CHST1 CIART CISH CLIC2 CLK2 CLYBL CMTM8 CNOT3 CNTFR COL14A1 COLEC12 COPG2 CPEB3 CPT1B CRABP1 CRPPA CSGALNACT1 CSNK2B CSPG5 CTH CXCL10 CYP2R1 CYP39A1 CYP7B1 DAB1 DACT1 DBNDD1 DBNDD2 DCAF1 DCLK1 DDAH2 DERL3 DGAT1 DHRS11 DHRS9 DHX16 DIXDC1 DNAJC28 DNAJC30 DNM3 DOK5 DSC2 DSEL DXO DYRK3 EDNRA EFEMP1 EFNA1 EGFLAM EGLN3 EHMT2 EMB ENPP4 ENTREP3 EPB41L3 EPB41L4A EREG ERFE EXOSC4 F11R FABP3 FAM117B FAM131B FAM149A FAM20A FAM78B FBXL22 FGF18 FGFR2 FHDC1 FOSB FRMD4B FSBP FUT4 FXYD1 GABBR1 GADD45G GALNT12 GALNT16 GAREM1 GATA6 GATAD2B GCH1 GDPD1 GHR GIN1 GJB3 GPANK1 GPC5 GPR63 GPRC5C GRIK5 GRINA GUCY1B1 GXYLT2 HELB HIC2 HLF HOGA1 HOMER2 HOXC6 HPDL HSF2BP HSPA12B HYAL2 IDNK IFT20 IGF1 IGSF3 IGSF9 IKBKE IL17RD IL1A IL34 INHBB INKA1 INSR INTS3 IRAK3 IRF5 ITGA9 ITGB1BP2 ITGB8 JPH1 KCNH2 KCNJ2 KCNK12 KCNQ5 KCNT2 KDM7A KIAA1217 KLF9 KLHL11 KLHL26 KREMEN1 LAPTM5 LCA5 LDHD LDLRAD4 LENG1 LIF LIMK1 LIPT2 LLGL2 LOXL3 LPL LRATD2 LRFN1 LRRC73 LRRC75A LRRC8B LSM2 LURAP1 LYSMD3 LZTS1 MACIR MAFB MAN1C1 MANSC1 MAOB MAP10 MARCHF8 MATCAP2 MBP MCTP2 MDFI MGAT4A MINDY4 MMP9 MOB3B MPZL2 MPZL3 MRM1 MRPL45 MRPS18B MSR1 MSX2 MTMR11 MTSS1 NBEA NDNF NDRG2 NDUFA6 NECAB2 NELFE NEU1 NEURL2 NFIB NFKBIL1 NGF NHLRC1 NHS NHSL2 NIPAL4 NOVA1 NPHP1 NR4A2 NR4A3 NSUN5 NUDT13 NXPH3 OGFOD2 OTUB2 OTUD7B OVCA2 P2RY2 PAIP2B PALM3 PAQR6 PARM1 PBX2 PCBP3 PCDH17 PCOLCE2 PCSK6 PCYT1B PDE10A PDE1A PDE3A PDE3B PDE7B PDGFRL PEX11B PEX11G PFDN6 PGGHG PHF1 PHLDB3 PIAS3 PIEZO2 PKDCC PKNOX2 PKP2 PLA2G4A PLA2G7 PLA2R1 PLCL2 PLEC PLEKHG1 PLSCR3 PNPLA7 POLR1H POLR3GL POMC PPARGC1B PPP1R14A PPP1R36 PPP2R2C PRDM6 PRELP PRKCH PRKRIP1 PRPF3 PSMB8 PTER PTGES PTGIS PTGS2 PTH1R PTP4A3 PTPN3 PUF60 PURG RAB3D RAI2 RAMP2 RAPGEF4 RASD2 RASL11B RBKS RBPMS2 RCAN2 RCC1L RDM1 REM1 RETREG1 RFC2 RGL2 RGS17 RHBDL2 RIBC1 RNASE4 RND2 RNF128 RNF144B RNFT2 ROM1 ROR1 RPP14 RRAGD RSPO3 RXRB S100A1 SAMD15 SARDH SCN2A SEC16B SEMA3E SERPINI1 SESN3 SETBP1 SFMBT2 SFRP1 SH2B2 SHF SHROOM4 SIPA1L2 SKIC2 SLC16A13 SLC1A3 SLC24A3 SLC25A35 SLC2A9 SLC37A4 SLC46A1 SLC49A3 SLC68A1 SLC6A17 SLC7A2 SMOC1 SMOC2 SNRPN SNX10 SOBP SOCS7 SPATA24 SPINT2 SPRY1 SRSF12 STARD8 STBD1 STON2 STX1A STXBP6 STYXL1 SULF2 SULT4A1 SWSAP1 SWT1 SYNGAP1 SYNM SYTL4 TAF4B TAP1 TBL2 TBX18 TCF20 TCF21 TCN2 TESK2 TEX9 TFPT TGFB3 THNSL1 TLR3 TM6SF1 TMCC3 TMEM17 TMEM170B TMEM178A TMEM198 TMEM26 TMEM37 TMEM38A TMTC2 TNXB TPPP TRAF1 TRIM26 TSHZ2 TSTD1 TTYH2 TUBE1 TUSC2 UNC5C UPK1B USP2 VAMP8 VARS2 VMA12 VPS11 WDR31 WNK2 WNT4 WNT9A YPEL1 ZBTB10 ZBTB22 ZBTB37 ZBTB49 ZBTB8A ZBTB9 ZC3H6 ZDHHC15 ZNF341 ZNF410 ZNF597 ZSWIM3

Column: supp_evw168_SupplementalTable2.xlsx-Rn-Ensembl_Gene_ID
Caption: Supplementary Data
Genes (413): ABAT ACSS1 ADAM22 ADAMTS9 ADAP2 ADCY2 ADCY8 ADCYAP1R1 ADGRL3 ADPRHL1 AHSP ALOX5AP ALPK3 ALX4 AMIGO1 AMPH AMZ1 ANKS4B APBA2 APOC3 AQP8 ARG1 ARHGAP4 ARHGEF26 ASB2 ASB5 ATP6V1C2 ATP8A1 AVPR1A AZIN2 B3GNT7 BEGAIN BEND4 C19orf38 C1QB CA3 CA6 CA8 CACNA2D3 CACNG7 CAPN8 CASQ1 CASQ2 CCDC122 CCDC157 CCDC170 CCDC30 CCDC62 CCDC85A CCN5 CD200 CD28 CD53 CD80 CD93 CDC50B CDH20 CDH3 CDKL3 CDKL5 CDNF CDS1 CDSN CELF3 CFAP45 CFP CHMP4C CHODL CHRDL2 CIITA CIMAP1C CNKSR2 COBL COX4I2 CP CPB1 CPLX2 CRB2 CRMP1 CRYBA4 CRYM CSF1R CXCR4 CYBB CYP2S1 CYRIA DCDC2 DENND11 DEPTOR DGAT2 DGKG DIRAS2 DKK2 DLGAP1 DLX5 DNAI7 DNAJC12 DNASE1L3 DOCK10 DOCK8 DPEP1 DRC2 DUOXA1 DUOXA2 DYSF DZANK1 EDA EDNRB EGR2 ELMOD1 ENPEP ENPP3 EPHA7 ESRP2 EYA2 FAM13C FAM167A FAM184A FAM221A FBXO15 FGD4 FGL2 FLRT3 FLT4 FMO5 FNDC1 FOXN1 FOXP2 FREM1 FRK FRMD5 GALNT13 GARNL3 GATA3 GATA4 GDA GDF6 GDF7 GDNF GJB2 GLRA1 GLS2 GLTPD2 GMFG GNAT2 GNG8 GPC3 GPM6A GPR39 GPR75 GREB1 GRID1 GRID2 GRIN2D GRPR GSDMA GUCY1A2 HCN4 HDC HGD HID1 HIVEP3 HPGD HPSE HPX IDO2 IFNLR1 IGLON5 IGSF11 IGSF9B IL16 IL1R2 IL33R IRF8 ISG20 ITGBL1 KANK3 KCNB1 KCND1 KCND3 KCNF1 KCNH1 KCNIP4 KCNJ8 KCNS3 KCNV2 KCTD14 KDR KIF21B KIF6 KLF8 KLHL40 KLK14 KRT23 LDB2 LGR6 LINGO1 LMO1 LMOD3 LONRF3 LRRC10B LRRC15 LRRK2 LRRN4 LYPD6B MAP7D2 MASP1 MAT1A MATN4 MBNL3 MCMDC2 MEF2C MEI1 MERTK MEST MGARP MINAR2 MMP13 MOCOS MPEG1 MPPED2 MSI1 MUSK MYCBPAP MYCL MYCT1 MYL4 MYRIP NALF2 NCF1 NCF2 NEFM NEURL1 NEXMIF NFATC1 NGFR NIM1K NKD1 NME5 NMNAT3 NOVA2 NPAS4 NPPA NPPC NPTX2 NR1H4 NSG1 NTM NTRK2 OCLN OGDHL OR51E2 OXTR P2RY1 PADI2 PAPLN PCDH1 PCDH19 PCSK5 PDE2A PDLIM3 PDZD4 PENK PFKFB1 PGBD5 PGM5 PHF21B PHF24 PHOSPHO1 PHYHIPL PIP5K1B PKP1 PLA1A PLAAT1 PLAC8 PLAG1 PLCB4 PLCD4 PLCG2 PLCL1 PLEKHA7 PLEKHH1 PLTP PLXDC1 PNPLA1 PODXL2 POPDC1 PPIL6 PPM1E PPM1L PRDM11 PRG4 PRKAA2 PRKCB PRND PROX1 PRTFDC1 PRX PSMB9 PTAFR PTCH2 RAB26 RAB27B RASGRP3 RASSF9 RBM46 RBP2 RBPJL RCSD1 REEP1 REL RERG RGS16 RGS7BP RIMS1 RNF180 RNF182 RNF32 RORB RSPH9 RSPO1 RTN1 RXFP1 RXFP2 RXFP3 S100A8 SCARA5 SCIN SCN3B SCUBE1 SDCBP2 SDK2 SEMA4A SEMA5B SERPINB7 SFRP4 SH3GL3 SHC4 SHISA3 SHISAL2B SLC16A11 SLC16A4 SLC25A45 SLC26A8 SLC2A12 SLC45A1 SLC4A11 SLC9A2 SLC9A4 SLCO5A1 SLIT3 SMPDL3B SPEF1 SPINK4 SRGAP3 SSMEM1 ST14 STAR STMN4 STMND1 STOX2 SUSD2 SV2A SV2C SYNDIG1 SYT1 SYT13 SYT9 TAGAP TC2N TDRKH TEC TEK TGFA THSD7A TLCD3B TMEFF2 TMEM100 TMEM116 TMEM132C TMEM132E TMEM156 TMEM252 TMEM255A TMEM63C TMOD1 TNFRSF9 TNNI1 TNS4 TPD52L1 TRIM7 TSGA10 TSPAN11 TSPAN18 TSPAN2 TSPAN33 TTC12 TYROBP VAX2 VEGFD VNN1 WFDC2 WFIKKN2 WNK3 WNT2B WNT6 XKRX ZFHX2 ZMAT1 ZNF467 ZNF608 ZNF704 ZP2

Column: supp_evw168_SupplementalTable2.xlsx-Rn-Associated_Gene_Name
Caption: Supplementary Data
Genes (411): ABAT ACSS1 ADAM22 ADAMTS9 ADAP2 ADCY2 ADCY8 ADCYAP1R1 ADGRL3 ADPRHL1 AHSP ALOX5AP ALPK3 ALX4 AMIGO1 AMPH AMZ1 ANKRD34A ANKS4B APBA2 APOC3 AQP8 ARG1 ARHGAP4 ARHGEF26 ASB2 ASB5 ATP6V1C2 ATP8A1 AVPR1A B3GNT7 BEGAIN BEND4 C19orf38 C1QB CA3 CA6 CA8 CACNA2D3 CACNG7 CAPN8 CASQ1 CASQ2 CCDC122 CCDC157 CCDC170 CCDC30 CCDC62 CCDC85A CCN5 CD200 CD28 CD53 CD80 CD93 CDC50B CDH20 CDH3 CDKL3 CDKL5 CDNF CDS1 CDSN CELF3 CFAP45 CFP CHMP4C CHODL CHRDL2 CIITA CIMAP1C CNKSR2 COBL COX4I2 CP CPB1 CPLX2 CRB2 CRMP1 CRYBA4 CRYM CSF1R CXCR4 CYBB CYP2S1 CYRIA DCDC2 DENND11 DEPTOR DGAT2 DGKG DIRAS2 DKK2 DLGAP1 DLX5 DNAI7 DNAJC12 DNASE1L3 DOCK10 DOCK8 DPEP1 DRC2 DUOXA1 DUOXA2 DYSF DZANK1 EDA EDNRB EGR2 ELMOD1 ENPEP ENPP3 EPHA7 ESRP2 EYA2 FAM13C FAM167A FAM184A FAM221A FBXO15 FGD4 FGL2 FLRT3 FLT4 FMO5 FNDC1 FOXN1 FOXP2 FREM1 FRK FRMD5 GALNT13 GARNL3 GATA3 GATA4 GDA GDF6 GDF7 GDNF GJA5 GJB2 GLRA1 GLS2 GLTPD2 GMFG GNAT2 GNG8 GPC3 GPM6A GPR39 GPR75 GREB1 GRID1 GRID2 GRIN2D GRPR GSDMA GUCY1A2 HCN4 HDC HGD HID1 HIVEP3 HPGD HPSE HPX IDO2 IFNLR1 IGLON5 IGSF11 IGSF9B IL16 IL1R2 IL33R IRF8 ISG20 ITGBL1 KANK3 KCNB1 KCND1 KCND3 KCNF1 KCNH1 KCNIP4 KCNJ8 KCNS3 KCNV2 KCTD14 KDR KIF21B KIF6 KLF8 KLHL40 KLK14 KRT23 LDB2 LGR6 LINGO1 LMO1 LMOD3 LONRF3 LRRC10B LRRC15 LRRK2 LRRN4 LYPD6B MAP7D2 MASP1 MAT1A MATN4 MBNL3 MCMDC2 MEF2C MEI1 MERTK MEST MGARP MINAR2 MMP13 MOCOS MPEG1 MPPED2 MSI1 MUSK MYCBPAP MYCL MYCT1 MYL4 MYRIP NALF2 NCF1 NCF2 NEFM NEURL1 NEXMIF NFATC1 NGFR NKD1 NME5 NMNAT3 NOVA2 NPAS4 NPPA NPPC NPTX2 NR1H4 NSG1 NTM NTRK2 OCLN OGDHL OR51E2 OXTR P2RY1 PADI2 PAPLN PCDH1 PCDH19 PCSK5 PDE2A PDLIM3 PDZD4 PENK PFKFB1 PGBD5 PGM5 PHF21B PHOSPHO1 PHYHIPL PIP5K1B PKP1 PLA1A PLAAT1 PLAC8 PLAG1 PLCB4 PLCD4 PLCG2 PLCL1 PLEKHA7 PLEKHH1 PLTP PLXDC1 PNPLA1 PODXL2 POPDC1 PPIL6 PPM1E PPM1L PRDM11 PRG4 PRKAA2 PRKCB PRND PROX1 PRTFDC1 PRX PSMB9 PTAFR PTCH2 RAB26 RAB27B RASGRP3 RASSF9 RBM46 RBP2 RBPJL RCSD1 REEP1 REL RERG RGS16 RGS7BP RIMS1 RNF180 RNF182 RNF32 RORB RSPH9 RSPO1 RTN1 RXFP1 RXFP2 RXFP3 S100A8 SCARA5 SCIN SCN3B SCUBE1 SDCBP2 SDK2 SEMA4A SEMA5B SERPINB7 SFRP4 SH3GL3 SHC4 SHISA3 SHISAL2B SLC16A11 SLC16A4 SLC25A45 SLC26A8 SLC2A12 SLC45A1 SLC4A11 SLC9A2 SLC9A4 SLCO5A1 SLIT3 SMPDL3B SPEF1 SPINK4 SRGAP3 SSMEM1 ST14 STAR STMN4 STOX2 SUSD2 SV2A SV2C SYNDIG1 SYT1 SYT13 SYT9 TAGAP TC2N TDRKH TEC TEK TGFA THSD7A TLCD3B TMEFF2 TMEM100 TMEM116 TMEM132C TMEM132E TMEM156 TMEM252 TMEM255A TMEM63C TMOD1 TNFRSF9 TNNI1 TNS4 TPD52L1 TRIM7 TSGA10 TSPAN11 TSPAN18 TSPAN2 TSPAN33 TTC12 TYROBP VAX2 VEGFD VNN1 WFDC2 WFIKKN2 WNK3 WNT2B WNT6 XKRX ZFHX2 ZMAT1 ZNF467 ZNF608 ZNF704 ZP2

Column: supp_evw168_SupplementalTable2.xlsx-Rn--Ensembl_Gene_ID
Caption: Supplementary Data
Genes (243): ABCB9 ACOT11 ACSS3 AFG1L AFMID AK8 AKAP6 ALDH1A3 ANKRD23 ANKRD29 ARAP3 ARHGEF9 ASPHD2 ASTE1 ATP5F1A ATP7B B3GNT5 B3GNT8 BCHE BFSP1 BMF BRCA2 C2orf76 C3orf18 CA12 CACNB1 CADPS2 CALCOCO2 CALHM5 CALML4 CAMK1D CAMK4 CBS CBX3 CCDC150 CCDC28B CCNB1IP1 CDCP1 CDH13 CDO1 CFAP119 CFAP20DC CHI3L1 CHST3 CLYBL CMBL CMTM8 COL5A3 COQ8A CORO1A CRACD CREB3L4 CRYBG1 CTHRC1 CYB561 DBNDD1 DCLK2 DLX1 DMTN DNAJC6 DNAJC8 DNASE1 DNM3 DPT DRC8 DSC2 DYRK3 EDIL3 EEF1AKMT3 EEIG1 EFCAB11 EFNA1 EHHADH EPHA4 EPOR EPSTI1 EREG ETNK2 EXTL1 FAM161A FAM161B FERMT1 FHIP1A FHOD3 FIGN FIGNL1 GALNT14 GAREM2 GCNT1 GDPD3 GEM GNA14 GNAZ GNB3 GPR155 GPR157 GXYLT2 HFE HLF HNMT HOGA1 HOXB7 HOXD4 HSF2BP HSF4 IGF2BP3 IKZF2 IKZF4 IL1A IL6R INA INAVA INKA1 INKA2 KCNAB2 KCNG1 KCNJ2 KCNMA1 KCNT2 KCTD12 KIF24 KIF26B KIFC2 KRT19 LAMA3 LIPT1 LRR1 LRRC27 LRRC34 LURAP1L LZTS1 MAMDC2 MAP3K21 MAPK13 MECOM METTL15 MGAT4A MMP15 MNMIP1 MTF2 MTFP1 NAA50 NECAB2 NEIL3 NFKBID NMNAT2 NPAS1 NPR3 NT5C2 NUDT6 NXPE3 OLFML1 OLFML2A OSGIN1 P3H2 PALM3 PCDH17 PCNX2 PCYT1B PDE1A PHKA2 PIF1 PLBD1 PLCB1 PLCXD2 PLEK2 PLEKHG4 PLXNB3 PM20D2 POLR2I PRMT1 PROSER2 PRSS12 PSD4 PSMD12 PSTPIP2 PTN PTPN12 PYROXD2 QARS1 RASIP1 RASSF4 RBBP4 REC8 RFX2 RGS14 RHBDL2 RHOA RPL7A RPS3 RPS6KA6 RSPH3 RWDD2A SAMD14 SCML2 SEC31B SEMA4F SFXN5 SGCD SH2D5 SH3RF2 SHTN1 SLC16A5 SLC22A23 SLC25A43 SLC38A5 SLC43A3 SLC45A3 SLC9A5 SLC9B2 SMG6 SNPH SOX6 SPATA20 SPIRE2 SPTBN2 STARD10 SUGCT SULT4A1 TBC1D4 TBC1D8 THNSL1 TMCC3 TMEM117 TMEM26 TMEM37 TMEM54 TNFSF4 TP53I3 TRAF1 TRANK1 TRIM45 TST TUB UBA7 UBXN11 VDR WNK2 WNT2 WWC1 XRCC3 ZFYVE28 ZNF438

Column: supp_evw168_SupplementalTable2.xlsx-Rn--Associated_Gene_Name
Caption: Supplementary Data
Genes (239): ABCB9 ACOT11 ACSS3 AFG1L AFMID AK8 AKAP6 ALDH1A3 ANKRD23 ANKRD29 ARAP3 ARHGEF9 ASPHD2 ASTE1 ATP5F1A ATP7B B3GNT5 B3GNT8 BCHE BFSP1 BMF BRCA2 C2orf76 C3orf18 CA12 CACNB1 CADPS2 CALCOCO2 CALHM5 CALML4 CAMK1D CAMK4 CBS CBX3 CCDC150 CCDC28B CCNB1IP1 CDCP1 CDH13 CDO1 CFAP119 CFAP20DC CHI3L1 CHST3 CLYBL CMBL CMTM8 COL5A3 COQ8A CORO1A CRACD CREB3L4 CTHRC1 CYB561 DBNDD1 DCLK2 DLX1 DMTN DNAJC6 DNAJC8 DNASE1 DNM3 DPT DRC8 DSC2 DYRK3 EDIL3 EEF1AKMT3 EEIG1 EFCAB11 EFNA1 EHHADH EPHA4 EPOR EPSTI1 EREG ETNK2 EXTL1 FAM161A FAM161B FERMT1 FHIP1A FHOD3 FIGN FIGNL1 GALNT14 GAREM2 GCNT1 GDPD3 GEM GNA14 GNAZ GNB3 GPR155 GPR157 GXYLT2 HFE HLF HNMT HOGA1 HOXD4 HSF2BP HSF4 IGF2BP3 IKZF2 IKZF4 IL1A IL6R INA INAVA INKA1 INKA2 KCNAB2 KCNG1 KCNJ2 KCNMA1 KCNT2 KCTD12 KIF24 KIF26B KIFC2 KRT19 LAMA3 LIPT1 LRR1 LRRC27 LRRC34 LURAP1L LZTS1 MAMDC2 MAPK13 MECOM METTL15 MGAT4A MMP15 MNMIP1 MTF2 MTFP1 NAA50 NECAB2 NEIL3 NFKBID NMNAT2 NPAS1 NPR3 NT5C2 NUDT6 NXPE3 OLFML1 OLFML2A OSGIN1 P3H2 PALM3 PCDH17 PCNX2 PCYT1B PDE1A PHKA2 PIF1 PLBD1 PLCB1 PLCXD2 PLEK2 PLEKHG4 PLXNB3 PM20D2 POLR2I PRMT1 PROSER2 PRSS12 PSD4 PSMD12 PSTPIP2 PTN PTPN12 PYROXD2 RASIP1 RASSF4 RBBP4 REC8 RFX2 RGS14 RHBDL2 RHOA RPL7A RPS3 RPS6KA6 RSPH3 RWDD2A SAMD14 SCML2 SEC31B SEMA4F SFXN5 SGCD SH2D5 SH3RF2 SHTN1 SLC16A5 SLC22A23 SLC25A43 SLC38A5 SLC43A3 SLC45A3 SLC9A5 SLC9B2 SMG6 SNPH SOX6 SPATA20 SPIRE2 SPTBN2 STARD10 SUGCT SULT4A1 TBC1D4 TBC1D8 THNSL1 TMCC3 TMEM117 TMEM26 TMEM37 TMEM54 TNFSF4 TP53I3 TRAF1 TRANK1 TRIM45 TST TUB UBA7 UBXN11 VDR WNK2 WNT2 WWC1 XRCC3 ZFYVE28 ZNF438

Column: supp_evw168_SupplementalTable2.xlsx-Oc-Ensembl_Gene_ID
Caption: Supplementary Data
Genes (320): ABCD2 ABHD16B ACOD1 ACSL6 ACSM5 ACTN2 ADAM28 ADAMDEC1 ADAMTS15 ADCY10 ADCY2 ADGRG2 ADRA1A ADTRP AKAP19 ALOX5AP ALPK2 ANGPT2 ANKRD2 ANO5 AOAH AOX1 APOD APOM AQP3 ARFGEF3 ARG1 ARTN ASGR1 ASPNAT ASZ1 ATP8B4 B3GALT4 BANF2 BEGAIN BEND7 BHLHA15 BIRC7 BMP3 BMP5 BRSK2 C19orf38 C7 C9 CA9 CACNB4 CASQ2 CCDC184 CCDC190 CCL17 CCL25 CD37 CD8B CDHR3 CDK18 CFAP52 CFAP53 CFI CGA CHRNE CLDN1 CLDN11 CLDN6 CLEC2L CLSTN3 CMKLR2 CNMD COL10A1 COL4A3 COL9A2 CORO6 CP CPZ CRHBP CRHR2 CRTAC1 CSF3 CXCR5 CYTL1 DBX2 DENND2D DEPP1 DGAT2 DHDH DHX58 DLGAP1 DLGAP3 DLX4 DMRT2 DNALI1 DOCK8 DSG2 DYNC1I1 EGR3 EHF ELAVL2 ELF3 ELOVL7 EMCN EN1 ENPP2 ENTPD3 EPGN EPHA3 ERICH2 ERICH3 ESYT3 EXD1 EYA2 F5 FAM217A FAM221A FAM222A FBLN7 FBXO36 FGF11 FGFR4 FHL5 FILIP1 FMOD FNDC1 FNDC5 FOLH1 FRMD3 FRRS1L FUT1 FYB1 GABRG1 GAP43 GCNT3 GDF9 GJA8 GJB6 GLDN GPC3 GPR156 GPR158 GPR37 GRIN3A HAS1 HAS3 HCRT HGD HHEX HLX HOXB9 HPN HPX HRH2 HSD11B2 HTR2B HTRA4 HYKK IBSP ICOS IGDCC3 IL13RA2 IL1B IL1R2 IL1RN IL20RB INHA IRX1 ITGA2B ITGAL ITIH3 ITIH5 JAKMIP2 JPH4 KCNA1 KCNJ16 KCTD14 KCTD4 KLHDC8A KRT32 LARGE2 LCN2 LEP LGI2 LIPE LMO1 LMO2 LNX1 LPAR2 LRRC4C M1AP MAB21L3 MALL MAP3K19 MARVELD2 MELTF MFSD2B MMP7 MOCOS MPP7 MSTN MTMR7 MYCBPAP MYLK3 MYO18B MYOD1 MYRIP NAALAD2 NELL2 NIM1K NMB NMU NOD2 NR1H4 NRIP2 NRSN1 NRSN2 NUP210 NUP210L OAS2 ODAM OLFM2 OLFM3 PAK5 PAPLN PAQR5 PARD6A PBLD PDE6H PDILT PENK PGF PIK3AP1 PKD2L1 PLA1A PLD5 PLEKHB1 PPP1R14D PRRT3 PRTG PTGER2 RADIL RBP4 RDH8 RGS7 RIIAD1 RIMS2 RIPOR2 RNF125 RSPO2 RTN4RL1 RUBCNL RUNDC3A S100A8 S100A9 SAMSN1 SCG2 SCUBE2 SELP SFRP2 SGCA SGCG SHISA2 SIGLEC1 SLC15A3 SLC22A4 SLC25A21 SLC26A7 SLC27A2 SLC44A3 SLC45A1 SLC46A2 SLC4A11 SLCO4C1 SLITRK5 SNCAIP SPATA6L SPINT1 SPMIP4 SPNS2 SPOCK2 SPTLC3 ST3GAL6 ST8SIA5 STAC STARD6 STAT4 STK33 SYBU SYNGR4 SYT12 TACSTD2 TAFA2 TAGLN3 TBC1D30 TBX6 TDRD12 TEX29 THRB TIAM1 TIPE3 TLR2 TMEM102 TMEM63C TMEM79 TNFSF8 TNMD TOPAZ1 TRPM1 TSACC TSPAN1 TSSK6 TTC12 TULP2 UNC13D UNC5A VAV3 VIPR2 VNN1 VSTM2A WAS WFDC5 WIF1 ZC2HC1C ZNF366

Column: supp_evw168_SupplementalTable2.xlsx-Oc-Associated_Gene_Name
Caption: Supplementary Data
Genes (319): ABCD2 ABHD16B ACOD1 ACSL6 ACSM5 ACTN2 ADAM28 ADAMDEC1 ADAMTS15 ADCY10 ADCY2 ADGRG2 ADRA1A ADTRP AKAP19 ALOX5AP ALPK2 ANGPT2 ANKRD2 ANO5 AOAH AOX1 APOD APOM AQP3 ARFGEF3 ARG1 ARTN ASGR1 ASPNAT ASZ1 ATP8B4 B3GALT4 BANF2 BEGAIN BEND7 BHLHA15 BIRC7 BMP3 BMP5 BRSK2 C19orf38 C7 C9 CA9 CACNB4 CASQ2 CCDC184 CCDC190 CCL17 CCL25 CD37 CD8B CDHR3 CDK18 CFAP52 CFAP53 CFI CGA CHRNE CLDN1 CLDN11 CLDN6 CLEC2L CLSTN3 CMKLR2 CNMD COL10A1 COL4A3 COL9A2 CORO6 CP CPZ CRHBP CRHR2 CRTAC1 CSF3 CXCR5 CYTL1 DBX2 DENND2D DEPP1 DGAT2 DHDH DHX58 DLGAP1 DLGAP3 DLX4 DMRT2 DNALI1 DOCK8 DSG2 DYNC1I1 EGR3 EHF ELAVL2 ELF3 ELOVL7 EMCN EN1 ENPP2 ENTPD3 EPGN EPHA3 ERICH3 ESYT3 EXD1 EYA2 F5 FAM217A FAM221A FAM222A FBLN7 FBXO36 FGF11 FGFR4 FHL5 FILIP1 FMOD FNDC1 FNDC5 FOLH1 FRMD3 FUT1 FYB1 GABRG1 GAP43 GCNT3 GDF9 GJA8 GJB6 GLDN GPC3 GPR156 GPR158 GPR37 GRIN3A HAS1 HAS3 HCRT HGD HHEX HLX HOXB9 HPN HPX HRH2 HSD11B2 HTR2B HTRA4 HYKK IBSP ICOS IGDCC3 IL13RA2 IL1B IL1R2 IL1RN IL20RB INHA IRX1 ITGA2B ITGAL ITIH3 ITIH5 JAKMIP2 JPH4 KCNA1 KCNJ16 KCTD14 KCTD4 KLHDC8A KRT32 LARGE2 LCN2 LEP LGI2 LIPE LMO1 LMO2 LNX1 LPAR2 LRRC4C M1AP MAB21L3 MALL MAP3K19 MARVELD2 MELTF MFSD2B MMP7 MOCOS MPP7 MSTN MTMR7 MYCBPAP MYLK3 MYO18B MYOD1 MYRIP NAALAD2 NELL2 NMB NMU NOD2 NR1H4 NRIP2 NRSN1 NRSN2 NUP210 NUP210L OAS2 ODAM OLFM2 OLFM3 PAK5 PAK6 PAPLN PAQR5 PARD6A PBLD PDE6H PDILT PENK PGF PIK3AP1 PKD2L1 PLA1A PLD5 PLEKHB1 PNLIPRP2 PPP1R14D PRRT3 PRTG PTGER2 RADIL RBP4 RDH8 RGS7 RIIAD1 RIMS2 RIPOR2 RNF125 RSPO2 RTN4RL1 RUBCNL RUNDC3A S100A8 S100A9 SAMSN1 SCG2 SCUBE2 SELP SFRP2 SGCA SGCG SHISA2 SIGLEC1 SLC15A3 SLC22A4 SLC25A21 SLC26A7 SLC27A2 SLC44A3 SLC45A1 SLC46A2 SLC4A11 SLCO4C1 SLITRK5 SNCAIP SPATA6L SPINT1 SPMIP4 SPNS2 SPOCK2 SPTLC3 ST3GAL6 ST8SIA5 STAC STARD6 STAT4 STK33 SYBU SYNGR4 SYT12 TACSTD2 TAFA2 TAGLN3 TBC1D30 TBX6 TDRD12 TEX29 THRB TIAM1 TIPE3 TLR2 TMEM102 TMEM63C TMEM79 TNFSF8 TNMD TOPAZ1 TRPM1 TSACC TSPAN1 TSSK6 TTC12 TULP2 UNC13D UNC5A VAV3 VIPR2 VNN1 VSTM2A WAS WFDC5 WIF1 ZC2HC1C ZNF366
